Source: Rummagene, which extracts columns of genes from supplementary tables. Genes are given as human symbols even where the study used another organism, and not in the table's order.

Genes (13): CNTN5, CHI3L1, KITLG, BCAN, CD34, ITGA11, LY96, CD200, NCAN, GDF15, SEZ6L, OXT, PIGR
Column: main.nxml-Table_8-Protein

Paper: PMC12159507
